Paper: PMC3883547
Gene lists read by software from the paper's tables and supplementary files (Rummagene). Names were converted to human gene symbols, whatever the organism studied; row order is not kept.

Column: peerj-01-229-s005.xlsx-Input_List-Gene_name
Caption: p-values and highlighted pathways obtained by each method can be found in the Tables S1–**S3**  Detailed results for the pathway analysis of a Dengue fever dataset (GSE25001) by 6 different methods.The worksheet contains 8 tabs: the list of the input genes, the full results of each of the six compared analysis tools for this data-set, a summarizing 6 way-comparison sheet of the ranks of pathways that were identified as significant by at least one method  Click here for additional data file
Genes (442): ABCA1, ABCD1, ABCG1, ABI3, ABLIM3, ACOT9, ACOX2, ACP2, ACTA2, ADAP2, ADM, AIM2, AKIRIN2, ALOX12, ANKFY1, ANKRD22, ANXA2, APOBEC3A, APOBEC3H, APOC2, APOH, APOL6, ARHGAP25, ARL5B, ATF3, ATF5, ATOX1, AXL, BAMBI, BATF2, BCL2A1, BCL2L11, BLVRA, BLZF1, BRI3, BST2, C3AR1, CALHM6, CARD16, CASP1, CASP4, CASP5, CAST, CBR1, CCL2, CCL3, CCL8, CCNA1, CCR1, CD14, CD274, CD300A, CD300C, CD38, CDC45, CDH23, CDK18, CDKN1A, CDKN1C, CEACAM1, CEACAM3, CEL, CENPA, CES1, CGAS, CHMP5, CLEC1A, CLEC1B, CLEC4C, CLEC4D, CLEC4F, CLEC6A, CMKLR1, CMPK2, COXFA4L3, CPEB3, CSRNP1, CTSD, CTSL, CXCL10, CXCL11, CYP2J2, DAB2, DDIT3, DDX60, DEFB1, DENND1A, DEPP1, DESI1, DHRS9, DLL1, DNAAF1, DOP1A, DRAP1, DTX3L, DUSP5, DYNLT1, EGR2, EHD4, EIF2AK2, ELOVL3, ELOVL7, EMP1, ENPP2, EPAS1, EPB41L3, EPHB1, EPSTI1, ERICH3, ERN1, ESAM, ESCO2, ETV7, EXT1, F9, FAP, FAR2, FBXO6, FCER1G, FCGR2B, FDXR, FFAR2, FGD2, FLVCR2, FMNL2, FOXC1, FRMD3, FXYD6, FYB1, FZD2, GADD45B, GALE, GALM, GAS6, GBA1, GBP1, GBP3, GBP4, GBP5, GBP6, GCH1, GM2A, GNB4, GNG5, GNGT2, GORASP1, GPBAR1, GPD2, GPR84, GRIN3A, GRN, GTPBP1, GTPBP2, H1-2, H2AC20, H2AC21, H2AC6, H2BC11, H2BC12, H2BC21, H2BC5, H2BC9, HBEGF, HCAR2, HECW2, HELZ2, HERC5, HERC6, HES4, HESX1, HINT3, HMOX1, HPD, HSH2D, HSPA6, HSPB1, ICAM1, IDO1, IFI16, IFI27, IFI30, IFI35, IFI44, IFI44L, IFI6, IFIH1, IFIT1, IFIT2, IFIT3, IFIT5, IFITM1, IFITM3, IGF2BP3, IGFBP4, IL15, IL15RA, IL1B, IL27, IL4I1, IRF7, ISG15, ISG20, ITPRIP, JAK2, JOSD2, KAT6A, KCTD14, KDM1B, KIAA0319L, KIAA1958, KIF15, KLF6, KNL1, LAG3, LAMP2, LAMP3, LAP3, LATS2, LGALS3BP, LGALS9, LGALSL, LHFPL2, LILRA3, LILRA5, LILRB1, LIN7A, LMNB1, LMO2, LNPEP, LRIF1, LTBR, LY6E, MAFB, MARCKS, MASTL, MCEMP1, MCM7, MDK, MEIS1, MERTK, MGLL, MIIP, MND1, MOV10, MPZ, MSR1, MT1A, MT1F, MT1G, MT2A, MTHFD2, MUC1, MVB12B, MX1, MX2, MYLK, MYO10, MYOF, NACC2, NAGK, NAPA, NCF1, NCOA7, NDC80, NDUFAF1, NECTIN2, NEXN, NFIL3, NR1H3, NT5C3A, NTNG2, NXF3, OAS1, OAS2, OAS3, OASL, OIP5, OSCAR, OSM, OTOF, P2RY6, PARP12, PARP9, PCGF5, PDGFRB, PHACTR1, PHACTR2, PI4K2B, PILRA, PIWIL4, PKD2L1, PLA2G15, PLA2G4C, PLAAT2, PLAC8, PLAUR, PLD3, PLSCR1, PMAIP1, PML, PNKD, PNPT1, PPM1K, PRG2, PRICKLE1, PRR13, PRRG4, PSEN2, PSG3, PSG9, PTGDS, PTPRO, QKI, RAB20, RAB24, RABGAP1L, RAD51, RASGRP3, RBCK1, RBMS2, RGL1, RGS1, RIGI, RIN1, RIN2, RNASE1, RNASE2, RNF135, RNF19B, RRAS, RSAD2, RTCB, RTP4, RUFY4, SAMD4A, SAMD9, SAMD9L, SAT1, SBNO2, SCARB2, SCIMP, SCO2, SDSL, SELP, SERPINA1, SERTAD1, SH3GLB1, SIGLEC1, SIGLEC11, SIGLEC5, SIGLEC9, SIPA1L2, SLAMF8, SLC16A3, SLC26A8, SLC27A3, SLC38A10, SLC3A2, SLC47A1, SLC49A3, SLC6A12, SMCO4, SMPDL3A, SOCS1, SP100, SP140, SPATS2L, SPC25, SPI1, SQOR, SRC, STAB1, STAP1, STARD8, STAT2, STIMATE, STK3, STOM, STOML1, SUCNR1, SYTL3, TASL, TBC1D2, TBKBP1, TCF7L2, TCN1, TDRD7, TEDC2, TENT5A, TERF1, TGM1, TIFA, TIMM10, TLR2, TLR4, TLR7, TMEM140, TMEM255A, TMEM268, TMEM51, TMEM52B, TMT1B, TNFAIP6, TNFSF10, TNFSF13B, TNNT1, TNS3, TOR1B, TP53I3, TRAFD1, TREML4, TRIM14, TRIM21, TRIM22, TRIM38, TRIM5, TRIM69, TRIP6, TRPV4, TSC22D1, TTC21A, TUFT1, TYMP, UBE2L6, UBFD1, UBQLNL, UGT2B17, USP25, VAMP5, WARS1, WDFY1, XAF1, ZBP1, ZC3HAV1, ZFYVE26, ZG16B, ZNF200, ZNF366, ZNF397, ZNF438, ZNF684, ZNFX1

Column: peerj-01-229-s005.xlsx-Input_List-Ensembl_ID
Genes (448): ABCA1, ABCD1, ABCG1, ABI3, ABLIM3, ACOT9, ACOX2, ACP2, ACTA2, ADAP2, ADM, AIM2, AKIRIN2, ALOX12, ANKFY1, ANKRD22, ANXA2, AP5B1, APOBEC3A, APOBEC3B, APOBEC3F, APOBEC3H, APOBR, APOC2, APOH, APOL6, ARHGAP25, ARL5B, ASPRV1, ATF3, ATF5, ATOX1, AXL, BAMBI, BATF2, BCL2A1, BCL2L11, BLVRA, BLZF1, BRI3, BST2, C3AR1, CALHM6, CARD16, CASP1, CASP4, CASP5, CAST, CBR1, CCL2, CCL8, CCNA1, CCR1, CD14, CD274, CD300A, CD300C, CD38, CDC45, CDH23, CDK18, CDKN1A, CDKN1C, CEACAM1, CEACAM3, CEL, CENPA, CES1, CGAS, CHMP5, CLDN23, CLEC1A, CLEC1B, CLEC4C, CLEC4D, CLEC4F, CLEC6A, CMKLR1, CMPK2, COXFA4L3, CPEB3, CSRNP1, CTSD, CTSL, CXCL10, CXCL11, CYP2J2, DAB2, DDIT3, DDX60, DEFB1, DENND1A, DEPP1, DESI1, DHRS9, DLL1, DNAAF1, DOP1A, DRAP1, DTX3L, DUSP5, DYNLT1, EGR2, EHD4, EIF2AK2, ELOVL3, ELOVL7, EMP1, ENPP2, EPAS1, EPB41L3, EPHB1, EPSTI1, ERICH3, ERN1, ESAM, ESCO2, ETV7, EXT1, F9, FAP, FAR2, FBXO6, FCER1G, FCGR2B, FDXR, FFAR2, FGD2, FLVCR2, FMNL2, FOXC1, FRMD3, FXYD6, FYB1, FZD2, GADD45B, GALE, GALM, GAS6, GBA1, GBP1, GBP3, GBP4, GBP5, GBP6, GCH1, GM2A, GNB4, GNG5, GNGT2, GORASP1, GPBAR1, GPD2, GPR84, GRIN3A, GRN, GTPBP1, GTPBP2, H1-2, H2AC20, H2AC21, H2AC6, H2AJ, H2BC11, H2BC12, H2BC21, H2BC5, HBEGF, HCAR2, HCAR3, HECW2, HELZ2, HERC5, HERC6, HES4, HESX1, HINT3, HMOX1, HPD, HSH2D, HSPA6, HSPB1, ICAM1, IDO1, IFI16, IFI27, IFI30, IFI35, IFI44, IFI44L, IFI6, IFIH1, IFIT1, IFIT2, IFIT3, IFIT5, IFITM1, IFITM3, IGF2BP3, IGFBP4, IL15, IL15RA, IL1B, IL27, IL4I1, IRF7, ISG15, ISG20, ITPRIP, JAK2, JOSD2, KAT6A, KCTD14, KDM1B, KIAA0319L, KIAA1958, KIF15, KLF6, KNL1, LAG3, LAMP2, LAMP3, LAP3, LATS2, LGALS3BP, LGALS9, LGALSL, LHFPL2, LILRA5, LILRB1, LIN7A, LMNB1, LMO2, LNPEP, LRIF1, LTBR, LY6E, MAFB, MASTL, MCEMP1, MCM7, MDK, MEIS1, MERTK, MGLL, MIIP, MND1, MOV10, MPZ, MSR1, MT1A, MT1F, MT1G, MT2A, MTHFD2, MUC1, MVB12B, MX1, MX2, MYLK, MYO10, MYOF, NACC2, NAGK, NAPA, NCF1, NCOA7, NDC80, NDUFAF1, NECTIN2, NEXN, NFIL3, NR1H3, NT5C3A, NTNG2, NXF3, OAS1, OAS2, OAS3, OASL, OIP5, OSCAR, OSM, OTOF, P2RY6, PARP12, PARP9, PCGF5, PDGFRB, PHACTR1, PHACTR2, PI4K2B, PILRA, PIWIL4, PKD2L1, PLA2G15, PLA2G4C, PLAAT2, PLAC8, PLAUR, PLD3, PLEKHO2, PLSCR1, PMAIP1, PML, PNKD, PNPT1, PPM1K, PRG2, PRICKLE1, PRR13, PRRG4, PSEN2, PSG3, PSG9, PTGDS, PTPRO, QKI, RAB20, RAB24, RABGAP1L, RAD51, RASGRP3, RBCK1, RBMS2, RGL1, RGS1, RIGI, RIN1, RIN2, RNASE1, RNASE2, RNF135, RNF19B, RRAS, RSAD2, RTCB, RTP4, RUFY4, SAMD4A, SAMD9, SAMD9L, SAT1, SBNO2, SCARB2, SCIMP, SDSL, SELP, SEPTIN4, SERPINA1, SERTAD1, SH3GLB1, SIGLEC1, SIGLEC11, SIGLEC12, SIGLEC9, SIPA1L2, SLAMF8, SLC16A3, SLC26A8, SLC27A3, SLC38A10, SLC3A2, SLC47A1, SLC49A3, SLC6A12, SMCO4, SMPDL3A, SOCS1, SP100, SP140, SPATS2L, SPC25, SPI1, SQOR, SRC, STAB1, STAP1, STARD8, STAT2, STIMATE, STK3, STOM, STOML1, SUCNR1, SYTL3, TASL, TBC1D2, TBKBP1, TCF7L2, TCN1, TDRD7, TEDC2, TENT5A, TERF1, TGM1, TIFA, TIMM10, TLR2, TLR4, TLR7, TMEM140, TMEM255A, TMEM268, TMEM51, TMEM52B, TMT1B, TNFAIP6, TNFSF10, TNFSF13B, TNNT1, TNS3, TOR1B, TP53I3, TRAFD1, TREML4, TRIM14, TRIM21, TRIM22, TRIM38, TRIM5, TRIM6, TRIM69, TRIP6, TRPV4, TSC22D1, TTC21A, TUFT1, TYMP, UBE2L6, UBFD1, UBQLNL, UGT2B17, USP25, VAMP5, WARS1, WDFY1, XAF1, ZBP1, ZC3HAV1, ZFYVE26, ZG16B, ZNF200, ZNF366, ZNF397, ZNF438, ZNF684, ZNFX1

Column: peerj-01-229-s005.xlsx-Input_List_Entrez-Gene_Name
Genes (489): ABCA1, ABCD1, ABCG1, ABI3, ABLIM3, ACOT9, ACOX2, ACP2, ACTA2, ADAP2, ADM, AIM2, AKIRIN2, ALOX12, ANKFY1, ANKRD22, ANXA2, APOBEC3A, APOBEC3B, APOBEC3F, APOBEC3H, APOBR, APOC2, APOH, APOL1, APOL6, ARHGAP25, ARL5B, ATF3, ATF5, ATOX1, AXL, BAMBI, BATF2, BCL2A1, BCL2L11, BLVRA, BLZF1, BRI3, BST2, C1QA, C1QB, C1QC, C2, C3AR1, C5, CACNA1A, CALHM6, CASP1, CASP4, CASP5, CAST, CBR1, CCL2, CCL3, CCL3L1, CCL8, CCNA1, CCR1, CD14, CD177, CD274, CD300A, CD300C, CD38, CDC45, CDH23, CDK18, CDKN1A, CDKN1C, CEACAM1, CEACAM3, CEL, CENPA, CES1, CFB, CGAS, CHMP5, CLDN23, CLEC1A, CLEC1B, CLEC4C, CLEC4D, CLEC4F, CLEC5A, CLEC6A, CMKLR1, COP1, COXFA4L3, CPEB3, CSRNP1, CTSD, CTSL, CXCL10, CXCL11, CYP2J2, DAB2, DDIT3, DEFB1, DENND1A, DEPP1, DESI1, DHRS9, DHX58, DLL1, DNAAF1, DOP1A, DRAP1, DTX3L, DUSP5, DYNLT1, EGR2, EHD4, EIF2AK2, ELOVL3, ELOVL7, EMP1, ENPP2, EPAS1, EPB41L3, EPHB1, EPSTI1, ERICH3, ERN1, ESAM, ESCO2, ETV7, EXT1, F9, FAP, FAR2, FBXO6, FCER1G, FCGR2B, FDXR, FFAR2, FGD2, FLVCR2, FMNL2, FOXC1, FRMD3, FXYD6, FYB1, FZD2, G0S2, GADD45B, GALE, GALM, GAS6, GBA1, GBP1, GBP3, GBP4, GBP5, GBP6, GCH1, GM2A, GNB4, GNG5, GNGT2, GORASP1, GPBAR1, GPD2, GPR84, GRIN3A, GRN, GTPBP1, GTPBP2, H1-2, H2AC11, H2AC17, H2AC18, H2AC20, H2AC21, H2AC6, H2AC8, H2AJ, H2BC11, H2BC12, H2BC21, H2BC5, H2BC9, H3C10, H3C4, H3C6, H3C7, H4C15, H4C5, H4C8, HBEGF, HCAR2, HCAR3, HECW2, HELZ2, HERC5, HERC6, HES4, HESX1, HINT3, HMOX1, HPD, HSH2D, HSPA1B, HSPA6, HSPB1, ICAM1, IDO1, IFI16, IFI27, IFI30, IFI35, IFI44, IFI44L, IFI6, IFIH1, IFIT1, IFIT2, IFIT3, IFIT5, IFITM1, IFITM3, IGF2BP3, IGFBP4, IL15, IL15RA, IL1B, IL1RN, IL27, IL2RG, IL4I1, INKA1, IRF7, ISG15, ISG20, ITPRIP, JAK2, JOSD2, JUP, KAT6A, KCTD14, KDM1B, KIAA0319L, KIAA1958, KIF15, KLF6, KNL1, LAG3, LAMP2, LAMP3, LAP3, LATS2, LGALS3BP, LGALS9, LGALSL, LHFPL2, LILRA3, LILRA5, LILRB1, LIN7A, LMNB1, LMO2, LNPEP, LRIF1, LTBR, LY6E, MAFB, MARCKS, MASTL, MCEMP1, MCM7, MDK, MEIS1, MERTK, MGLL, MICB, MIIP, MND1, MOV10, MPZ, MSR1, MT1A, MT1F, MT1G, MT2A, MTHFD2, MUC1, MVB12B, MX1, MX2, MYLK, MYO10, MYOF, NACC2, NAGK, NAPA, NBN, NCF1, NCOA7, NDC80, NDUFAF1, NECTIN2, NEU1, NEXN, NFIL3, NR1H3, NT5C3A, NTNG2, NXF3, OAS1, OAS2, OAS3, OASL, OIP5, OSCAR, OSM, OTOF, P2RY6, PARP10, PARP12, PARP9, PCGF5, PDGFRB, PHACTR1, PHACTR2, PI4K2B, PILRA, PIWIL4, PKD2L1, PLA2G15, PLA2G4C, PLAAT2, PLAC8, PLAUR, PLD3, PLEKHO2, PLSCR1, PMAIP1, PML, PNKD, PNPT1, PPM1K, PRG2, PRICKLE1, PRR13, PRRG4, PRUNE2, PSEN2, PSG3, PSG9, PTGDS, PTPRO, QKI, RAB20, RAB24, RABGAP1L, RAD51, RASGRP3, RBCK1, RBMS2, RGL1, RGS1, RIGI, RIN1, RIN2, RNASE1, RNASE2, RNF135, RNF19B, RRAS, RSAD2, RTCB, RTP4, RUFY4, SAMD4A, SAMD9, SAMD9L, SAT1, SBNO2, SCARB2, SCIMP, SCO2, SDSL, SELP, SERPINA1, SERPING1, SERTAD1, SH2B2, SH3GLB1, SIGLEC1, SIGLEC11, SIGLEC12, SIGLEC5, SIGLEC9, SIPA1L2, SLAMF8, SLC16A3, SLC26A8, SLC27A3, SLC3A2, SLC47A1, SLC49A3, SLC6A12, SMCO4, SMPDL3A, SOCS1, SP100, SP110, SP140, SPC25, SPI1, SQOR, SRC, STAB1, STAP1, STARD8, STAT1, STAT2, STIMATE, STK3, STOM, STOML1, STX11, SUCNR1, SYTL3, TAP1, TAP2, TAPBP, TASL, TBC1D2, TBKBP1, TCF7L2, TCN1, TCN2, TDRD7, TEDC2, TENT5A, TERF1, TGM1, TIFA, TIMM10, TLR2, TLR4, TLR7, TMEM140, TMEM255A, TMEM268, TMEM51, TMEM52B, TMT1B, TNFAIP6, TNFSF10, TNFSF13B, TNNT1, TNS3, TOR1B, TP53I3, TRAFD1, TREML4, TRIM14, TRIM21, TRIM22, TRIM38, TRIM5, TRIM6, TRIM69, TRIP6, TRPV4, TSC22D1, TTC21A, TUFT1, UBE2L6, UBFD1, UBQLNL, UGT2B10, UNC93B1, USP25, VAMP5, WARS1, WDFY1, XAF1, ZBP1, ZC3HAV1, ZFYVE26, ZNF200, ZNF366, ZNF397, ZNF438, ZNF684, ZNFX1

Column: peerj-01-229-s003.xlsx-SIGORA-PUGs
Caption: genes, p-values and highlighted pathways obtained by each method can be found in the **Tables S1**  Detailed results for the pathway analysis of a TB expression dataset (GSE11199) by 6 different methods.The worksheet contains 9 tabs: the list of the input genes, the full results of each of the six compared analysis tools for this data-set, a summarizing 6way-comparison sheet of the ranks of pathways that were identified as significant by at least one method, and an additional tab for DAVID’s functional clusters  Click here for additional data file
Genes (41): ADM, AQP9, ATG4C, B4GALT5, BET1, BHLHE41, CA13, CHST2, CHST7, CXADR, DDIT4, DLD, EPB41L3, EREG, ETS2, FAR2, FGR, FUT4, GLS, H3-5, HHEX, HMGCS1, HS3ST3B1, KCNJ2, KDELR2, LIG4, LRRK2, MMP7, NAMPT, NRAS, PDSS1, PGM3, PLA2G4A, POLR1B, PSMA6, RDX, SGPP2, TAF13, TLR7, UBE2B, ULBP2

Column: peerj-01-229-s003.xlsx-INPUT-LIST-Ensembl_Gene_ID
Genes (953): ABCA1, ABCB5, ABCC5, ABI1, ABL2, ACOD1, ACSL1, ACSL3, ACSL4, ACSL5, ACTR3, ACVR2A, ADA, ADAM17, ADAP2, ADGRG2, ADM, ADORA2A, ADSS2, AFF1, AGK, AGO2, AIFM2, AK4, AKR1C1, AKR1C2, AKT3, ALCAM, ALS2, AMDHD1, AMPD3, ANKLE2, ANKRD1, ANKRD28, ANKRD44, ANTXR2, ANXA5, AP2A1, APOBEC3A, AQP9, AREG, ARF4, ARFGAP3, ARHGEF1, ARHGEF40, ARL17A, ARL17B, ARL4A, ARL5B, ARL8B, ARMCX1, ARPP19, ARRDC3, ARRDC4, ASAP1, ASAP2, ASCC3, ASXL1, ATF3, ATF7IP, ATG4C, ATP13A3, ATP2B1, ATP2C1, ATP6V1H, ATP8B1, ATXN1, ATXN7L1, AVPI1, AZI2, AZIN1, B3GALT6, B4GALT5, BAALC, BACH1, BAIAP2L1, BANK1, BAZ1A, BCAR3, BCAT1, BCL2A1, BET1, BHLHE41, BID, BIRC3, BLNK, BLZF1, BMP2K, BRAF, BTBD19, BTBD7, BTG3, BZW1, C11orf96, C1orf122, C1orf162, CA13, CAMSAP2, CAPN2, CASP1, CASP5, CBL, CCDC112, CCDC59, CCDC9B, CCL1, CCL2, CCL20, CCL7, CCL8, CCNA1, CCNJ, CCR2, CCRL2, CCSER2, CD109, CD180, CD226, CD274, CD300LF, CD36, CD38, CD44, CD55, CD58, CD69, CD79B, CD80, CD83, CD84, CD96, CDC23, CDC73, CDCA7L, CDK13, CDK5RAP2, CDKN1A, CDKN2B, CEBPA, CEMIP, CEP135, CFB, CFLAR, CHD2, CHM, CHML, CHST13, CHST2, CHST7, CIITA, CKB, CLASP2, CLDND1, CLEC4A, CLEC4E, CLEC7A, CLIC4, CLINT1, CLN8, CMPK2, CNOT9, CNTLN, CNTNAP2, COBLL1, COL1A1, COQ10B, COXFA4L3, CPD, CPEB2, CPEB4, CPPED1, CREB5, CREM, CRIM1, CSF1, CSF2, CSF3, CSRNP1, CSRP2, CTHRC1, CTNNAL1, CTSC, CXADR, CXCL1, CXCL10, CXCL11, CXCL2, CXCL3, CXCL6, CXCL8, CYB5A, CYRIA, DAB2, DBNDD2, DCANP1, DDIT4, DDX21, DDX3X, DDX59, DDX60, DDX60L, DENND4A, DENND5A, DESI1, DHRS9, DHX58, DLD, DNAAF1, DNAJB4, DNAJB6, DNAJB9, DNAJC3, DNAJC6, DNM1L, DOK2, DOK3, DOT1L, DPH3, DPYSL3, DRAM1, DST, DUSP1, DUSP2, DUSP4, DUSP5, DUSP7, DYRK3, E2F7, EAF1, EBI3, EFCAB14, EHD1, EIF1AX, EIF1B, EIF2AK2, EIF3J, EIF4E, EIF5, ELOA, ELOVL7, EOGT, EPB41L3, EPHA4, EPS15L1, EPSTI1, EREG, ESF1, ESPL1, ETF1, ETNK1, ETS2, ETV3, EXOC5, EZH2, F3, FAIM, FAM117B, FAM13A, FAM161B, FAM177A1, FAR2, FAT3, FBXO30, FCAR, FCRL2, FDX1, FERMT2, FES, FEZ1, FGD2, FGD4, FGR, FJX1, FLI1, FNDC3B, FNIP2, FOSL1, FOSL2, FOXO3, FOXO3B, FRY, FSD1L, FUT4, FYB1, FYN, FZD2, G0S2, GABPB1, GADD45G, GALNT4, GALNT5, GBP1, GBP2, GBP3, GBP5, GCH1, GCLM, GDE1, GEM, GFPT1, GJB2, GLIPR1, GLIS3, GLS, GLUL, GMFB, GOLT1B, GPR132, GPR137B, GPR34, GPR84, GRAMD1A, GRAMD2B, GRAMD4, GSDME, GTF2H3, GTPBP4, H3-3B, H3-5, HAS1, HBEGF, HCAR2, HCAR3, HELZ2, HERC5, HERC6, HES1, HEXA, HEY1, HGF, HHEX, HIVEP1, HIVEP2, HIVEP3, HLA-DPA1, HMGCS1, HNRNPC, HRH1, HS3ST3B1, HSPA13, HSPA5, HTRA4, HUS1, HVCN1, IAH1, ICAM1, ID2, ID3, IDO1, IER3, IER5L, IFFO1, IFI44, IFI44L, IFI6, IFIH1, IFIT1, IFIT2, IFIT3, IFIT5, IFRD1, IL10, IL12B, IL15, IL15RA, IL17RA, IL18, IL19, IL1A, IL1B, IL1R1, IL1RN, IL21R, IL24, IL2RA, IL36G, IL6, IL7R, ING3, INHBA, INPP5F, INSIG1, INSR, IPO5, IPO7, IRAG2, IRAK2, IRAK3, IRF7, ISG15, ISG20, ITCH, ITGAV, ITGB3, ITGB8, ITPRID2, ITSN1, JAG1, JUN, JUNB, KANK1, KBTBD8, KCNJ2, KCNJ5, KCNN4, KCTD20, KDELR2, KDM6A, KDM6B, KDM7A, KHNYN, KIF1B, KLF5, KLF6, KLF9, KLHDC8B, KMO, KPNA4, KYNU, LACC1, LACTB, LAMP3, LARP1B, LCP2, LHFPL6, LIF, LIG4, LIN7C, LIPA, LONRF1, LPL, LRP12, LRRC40, LRRC8B, LRRK2, LSS, LTA4H, LY6K, MACROD2, MAF, MAFF, MAMLD1, MAP2K3, MAP2K7, MAP3K20, MAP3K4, MAP3K8, MAP7, MAPK6, MAPKAP1, MAPRE1, MARCHF1, MASTL, MCL1, MCOLN2, MCTP1, MED13, MED30, MEF2C, MERTK, MET, METAP2, METRNL, METTL1, MFHAS1, MFN1, MFSD2A, MGAT2, MGAT4A, MGLL, MGME1, MGST1, MICALL1, MIMS1, MINDY3, MMP19, MMP7, MN1, MOB3B, MOB3C, MPZL1, MREG, MROH7, MS4A6A, MSANTD3, MSC, MSRB2, MTF1, MTHFD2, MTHFD2L, MTHFR, MTMR2, MX1, MX2, MYC, MYCL, MYO10, MYO1B, MYO1G, MYOF, N4BP1, N4BP2L1, NAA50, NAB1, NABP1, NACC2, NAF1, NAIP, NAMPT, NANOS1, NBN, NCOA7, NCR3LG1, NCS1, NDP, NDRG1, NDUFS8, NEDD4L, NEMP1, NEURL3, NFATC3, NFIL3, NFKB1, NFKB2, NFKBIA, NFKBIZ, NIBAN1, NID1, NINJ1, NIP7, NISCH, NKX3-1, NLRC4, NLRP3, NOC3L, NOCT, NOLC1, NOP16, NQO1, NR3C1, NR4A2, NR4A3, NRAS, NRIP3, NRP2, NT5C3A, NUMB, NUP35, NUP58, NUP98, NXN, NXT2, OAS1, OAS2, OAS3, OASL, OAZ2, OGFRL1, OLFML2B, OLR1, ORAI3, OSBP, OSBPL6, OSGIN2, OSM, OTUD1, OTULINL, OXSR1, P2RX4, P2RX7, P2RY13, PAK1, PALM2AKAP2, PANX1, PAQR8, PAX5, PAXIP1, PCDH9, PCGF5, PDE12, PDE4B, PDE4C, PDE4DIP, PDGFRL, PDIA3, PDK4, PDPN, PDS5A, PDSS1, PEA15, PELI1, PELO, PFKFB2, PFKFB3, PGM3, PHF11, PHLDA1, PHLDA2, PI4K2B, PID1, PIK3AP1, PIK3R5, PILRA, PIM3, PKD2, PLA2G15, PLA2G4A, PLAGL2, PLAUR, PLD1, PLEK, PLEKHA3, PLEKHF2, PLK3, PLPP5, PLSCR1, PMAIP1, PMEPA1, PML, PNO1, PNPT1, PNRC1, POC1B-GALNT4, PODNL1, POLR1B, POLR1F, POMZP3, POU2AF1, PPM1K, PPP1R15A, PPP1R15B, PPP1R2, PPP1R2B, PPP2CB, PPP3CC, PPP4R2, PRAM1, PRKCB, PRR16, PRXL2C, PSD3, PSEN1, PSMA6, PSTPIP2, PTCD1, PTEN, PTGER2, PTGER4, PTGFRN, PTGS1, PTGS2, PTP4A1, PTPN12, PTPRO, PTS, PTX3, PURB, PXYLP1, PYCARD, RAB10, RAB11FIP1, RAB12, RAB18, RAB21, RAB22A, RAB30, RAB33A, RAB38, RAB42, RAB8B, RABL3, RALA, RAP2B, RAP2C, RAPGEF2, RAPH1, RASGEF1B, RASGRP3, RBBP6, RBBP8, RBM3, RBM47, RBM7, RC3H1, RCAN1, RDX, REEP4, REL, RELA, RFTN1, RGCC, RGPD3, RGPD5, RGPD6, RGS1, RHEB, RHOBTB3, RHOF, RHOQ, RHOU, RIF1, RIGI, RILPL2, RIN2, RIOK3, RIPK2, RIT1, RLIM, RNF11, RNF144B, RNF145, RNF19B, RNMT, RP2, RPS6KA3, RPS6KC1, RREB1, RRN3, RRP15, RSAD2, RTP4, RUNX2, RYBP, SAC3D1, SAMD9, SAMD9L, SAMSN1, SAMTOR, SAR1A, SASH1, SAV1, SBF2, SCARF1, SCD5, SCML1, SDC4, SEC22C, SELENOI, SELENOK, SELENOS, SEMA3C, SENP5, SERPINB2, SERPINB7, SERPINB8, SERPINB9, SERPINE1, SERPINF1, SESTD1, SETDB2, SFPQ, SGMS2, SGPP2, SH3GLB1, SHB, SIK1, SINHCAF, SLAMF1, SLAMF7, SLC11A2, SLC15A2, SLC16A5, SLC16A6, SLC19A1, SLC19A2, SLC1A2, SLC22A23, SLC25A32, SLC25A33, SLC25A37, SLC2A14, SLC2A3, SLC2A6, SLC30A9, SLC35E1, SLC35F5, SLC39A8, SLC41A2, SLC43A3, SLC45A4, SLC46A1, SLC46A3, SLC6A6, SLC7A1, SLC7A11, SLC7A5, SLCO2B1, SLCO4A1, SLF2, SLFN5, SMIM3, SMS, SNN, SNX10, SNX18, SNX24, SNX30, SNX9, SOCS1, SOCS3, SPAG9, SPHK1, SPRED2, SPSB1, SQOR, SRC, SRGN, SRSF3, SS18, STARD4, STAT4, STEAP3, STK17A, STK17B, STK26, STRN3, STX12, STX7, SVIL, SYNGR3, SYT17, TAB2, TAF13, TAOK1, TBC1D12, TBC1D14, TBC1D30, TBC1D9, TCEAL9, TCF7L2, TCP11L1, TDRD7, TFEC, TFPI, TFPI2, TGIF1, THAP2, THBD, THBS1, THSD4, TIFAB, TIMM17A, TIPARP, TJP2, TLNRD1, TLR2, TLR7, TMA16, TMED8, TMEFF1, TMEM107, TMEM170B, TMEM185B, TMEM39A, TMEM41B, TMF1, TMIGD3, TMOD3, TMT1A, TNC, TNF, TNFAIP2, TNFAIP3, TNFAIP6, TNFAIP8, TNFRSF4, TNFRSF9, TNFSF10, TNFSF15, TNFSF8, TNFSF9, TNIK, TNIP1, TNIP2, TNIP3, TNPO1, TNS1, TP53BP2, TP53INP2, TPM4, TPRA1, TRAF1, TREM1, TRERF1, TRIM36, TRIP10, TRMT5, TRPS1, TSC22D1, TSLP, TSR1, TTC39B, TTC4, TUBB2A, TUBB6, TUBE1, TXNL4B, UAP1, UBAC1, UBE2B, UBE2E1, UBE2J1, UBTD2, ULBP2, ULK2, UPB1, UPP1, USP12, USP15, USP18, USP34, UTP25, UXS1, VAMP3, VEGFA, VIM, VPS37A, VSIG10, VSIR, WBP4, WNT5A, WNT5B, WTAP, XAF1, XIAP, XRCC2, XRN1, YIPF6, YRDC, ZBED3, ZBTB10, ZBTB21, ZBTB4, ZBTB43, ZC3H12A, ZC3H12C, ZC3H7B, ZC3HAV1, ZCCHC10, ZCCHC24, ZFC3H1, ZFX, ZNF140, ZNF160, ZNF277, ZNF331, ZNF697, ZNF827, ZNFX1, ZNRF1, ZNRF2, ZP3, ZYG11B
